Paper: PMC6436648
Gene lists read by software from the paper's tables and supplementary files (Rummagene). Names were converted to human gene symbols, whatever the organism studied; row order is not kept.

Column: fj.201801907R.sd1.docx-0-Antibody
Caption: albumin at room temperature for 1 h and then incubated against corresponding primary antibodies (**Supplemental Table S1**)  Click here for additional data file
Genes (9): AKT1, CCND1, EPHA2, GAPDH, MYOD1, NUP210, SLC39A7, TMEM209, VCAM1

Column: fj.201801907R.nxml--Gene
Caption: 2D. More details of 85 differentially expressed MBPs were listed in Tables 2 and **3**  Down-regulated membrane proteins in myogenic precursors compared with adipogenic precursorsFKBP11JAM3SSR4ATL2MTX1FADS1SSR1SLC1A5VLDLRGRIA2RHCGLOC100622780SLC25A6SLC38A5SLC39A7TMEM209VMP1NUP210
Genes (27): ANTXR1, ATP1B1, CEBPA, DAG1, DERL1, EPHA2, ERMP1, FADS1, GALNT1, GAPDH, GGCX, IL6ST, ITGAV, ITGB3, ITPR3, JAM3, LPL, MTX1, MYOD1, PPARG, PTGFRN, S100A10, SEMA3C, TMBIM1, TMEM209, TTYH3, VCAM1

Column: fj.201801907R.nxml--Gene_Name
Genes (17): ATL2, FADS1, FKBP11, GRIA2, JAM3, MTX1, NUP210, RHCG, SLC1A5, SLC25A6, SLC38A5, SLC39A7, SSR1, SSR4, TMEM209, VLDLR, VMP1
